Gene lists read by software from the paper's tables and supplementary files (Rummagene). Names were converted to human gene symbols, whatever the organism studied; row order is not kept.

Genes (7): FCGR1A, IGF2, IGFBP1, IGFBP2, IGFBP3, IGFBP4, IGFBP6
Column: MI-2026-2136373-s001.docx-0-

Paper: PMC12862997
